Gene lists read by software from the paper's tables and supplementary files (Rummagene). Names were converted to human gene symbols, whatever the organism studied; row order is not kept.

Genes (1808): A1CF A2M ABAT ABCA1 ABCA8 ABCB1 ABI3BP ABTB2 ACE2 ACKR3 ACO1 ACOT8 ACOX1 ACOXL ACSL5 ACSL6 ACTA2 ACTG2 ACTL6A ADA2 ADAM12 ADAM19 ADAMDEC1 ADAMTS1 ADAMTS12 ADAMTS2 ADARB1 ADGRF5 ADGRG6 ADGRL4 ADH1B ADH1C ADM ADNP ADRB1 ADTRP AEBP1 AFAP1L1 AFAP1L2 AGPAT4 AGPAT5 AGR2 AGR3 AGT AGTR1 AHCY AHCYL2 AHNAK2 AIF1L AIFM3 AIM2 AKAP12 AKAP5 AKR1B10 ALDH1A3 ALDH1B1 ALDH3A1 ALOX5 ALOX5AP ALYREF AMACR AMFR AMIGO2 AMOTL1 ANAPC5 ANGPTL1 ANGPTL2 ANK2 ANKH ANKRD10 ANKRD37 ANKRD40CL ANLN ANO1 ANO9 ANOS1 ANTXR1 ANXA1 ANXA10 ANXA13 AOC3 AP1S2 AP1S3 AP2A1 APBB1IP APCDD1 APOB APOBEC1 APOBEC3G APOC1 APOD APOE APOL1 APOL3 APOL6 APOLD1 AQP1 AQP3 AQP5 AQP8 AQP9 AREG ARFGEF2 ARFGEF3 ARHGAP24 ARHGEF4 ARID3A ARL14 ARL4C ARMCX1 ARNT2 ARRDC3 ARSJ ARSL ASAP1 ASB9 ASCL2 ASF1B ASPHD2 ASPM ASPN ASRGL1 ASTN2 ASXL1 ATAD2 ATF3 ATOH1 ATP10B ATP10D ATP2A3 ATP2B4 ATP2C2 ATP5F1E ATP8A1 ATP8B1 ATP8B2 ATP9A AURKA AURKB AUTS2 AVPR1A AXIN2 AXL AZGP1 B3GNT6 B3GNT7 B4GALT1 BAG2 BAG4 BASP1 BBIP1 BCAS1 BCAT1 BCCIP BCL11A BCL2 BCL2A1 BCL2L14 BCL2L15 BDH1 BEST2 BEX1 BEX2 BEX4 BGN BHLHE41 BICC1 BIRC3 BLNK BMAL2 BMI1 BNC2 BNIP3 BNIP3L BOC BRD3OS BRI3BP BRIP1 BST2 BTN3A3 BUB1 BUB1B C11orf96 C12orf57 C16orf54 C1QA C1QB C1QC C1R C1S C1orf162 C1orf174 C2CD4A C3 C3AR1 C4BPB C5AR1 C5orf46 C7 C8orf33 C9orf152 CA1 CA12 CA2 CA4 CA9 CAB39L CACNA1D CACNA2D1 CACNA2D2 CADPS CALB1 CALD1 CALHM6 CALML4 CAP2 CAPG CAPN9 CARD16 CARD6 CARMIL1 CASP1 CASP2 CASQ2 CAV1 CAV2 CAVIN3 CBFA2T2 CBFA2T3 CBR3 CBX5 CCAR2 CCDC102B CCDC183 CCDC47 CCDC68 CCDC80 CCDC88A CCL11 CCL18 CCL2 CCL24 CCL28 CCL4 CCL5 CCL8 CCN1 CCN2 CCN4 CCN6 CCNA2 CCNB1 CCNB2 CCPG1 CCT5 CD109 CD14 CD163 CD177 CD248 CD274 CD36 CD40 CD44 CD52 CD53 CD55 CD68 CD69 CD74 CD9 CD93 CDC14B CDC20 CDC25A CDC25B CDC25C CDC42EP3 CDC42EP5 CDC45 CDC6 CDC7 CDCA2 CDCA3 CDCA5 CDCA7 CDCA8 CDH11 CDH17 CDH2 CDHR1 CDHR5 CDK1 CDK6 CDKN2B CDKN3 CDT1 CDX2 CEACAM1 CEACAM5 CEACAM6 CEACAM7 CEBPA CEBPD CEL CEMIP CENPA CENPE CENPF CENPK CENPM CENPN CENPU CENPW CEP112 CEP55 CEP68 CEP78 CEP85L CERS6 CES1 CFB CFD CFH CFHR2 CFL2 CFTR CGAS CGREF1 CH25H CHGA CHI3L1 CHMP4B CHN2 CHP2 CHPT1 CHRDL1 CHST11 CHST5 CIBAR1 CILP CKAP2L CKAP5 CKS2 CLCA1 CLCA4 CLCN3 CLDN1 CLDN11 CLDN18 CLDN23 CLDN3 CLDN8 CLEC2B CLEC5A CLEC7A CLIC4 CLIP4 CLRN3 CMAS CMBL CMPK2 CMTM3 CNN1 CNN3 CNRIP1 CNTN3 COL10A1 COL11A1 COL12A1 COL14A1 COL15A1 COL18A1 COL1A1 COL1A2 COL3A1 COL4A1 COL4A2 COL5A1 COL5A2 COL6A2 COL6A3 COL8A1 COL8A2 COL9A3 COLEC12 COMP COQ2 CORO2A COXFA4L2 COXFA4L3 CPA3 CPE CPM CPNE1 CPS1 CPXM2 CRACD CRACR2A CREB3L1 CRIP1 CRIPTO CRISPLD1 CRYAB CRYM CSE1L CSF2RB CSNK2A1 CSRP1 CSTF1 CTHRC1 CTNNB1 CTPS1 CTSE CTSK CTSV CTTNBP2 CWH43 CXCL1 CXCL10 CXCL11 CXCL12 CXCL13 CXCL14 CXCL3 CXCL5 CXCL8 CXCL9 CXCR4 CXXC5 CYBB CYBRD1 CYP1B1 CYP2B6 CYP2E1 CYP39A1 CYP3A5 CYP4F3 CYTIP DACH1 DACT1 DAPK1 DAPP1 DCLK1 DCN DDAH1 DDC DDR2 DDX60 DEFA5 DEFA6 DEPDC1 DEPDC1B DEPP1 DES DESI1 DGKG DGLUCY DHCR7 DHFR DHRS11 DHRS9 DIO2 DKC1 DKK3 DLC1 DLGAP1 DLGAP5 DMBT1 DMD DNA2 DNAAF9 DNAJC6 DOCK8 DOK3 DOK5 DPEP1 DPM1 DPT DPYD DPYSL3 DQX1 DSC3 DSCC1 DSE DTL DUOX2 DUOXA2 DUSP1 DUSP18 DUSP4 DUSP5 DYNC1LI2 DYNC2H1 E2F7 E2F8 ECM2 ECT2 EDIL3 EDN3 EDNRA EDNRB EFEMP1 EGR2 EIF1AX EIF2S2 EIF3B EIF5A EIF6 ELAPOR1 ELAVL1 ELAVL2 ELOVL7 EMID1 EMP1 ENO2 ENPP2 ENPP3 ENPP5 ENTPD1 EPAS1 EPB41L3 EPB41L4B EPDR1 EPHA4 EPHA7 EPHB3 EPHX1 EPM2A EPM2AIP1 EPSTI1 EPYC EREG ERI2 ERP27 ERRFI1 ESPL1 ETV1 ETV5 ETV6 EVI2A EVI2B EXOSC2 EZH2 F13A1 F2RL2 F3 FABP1 FABP4 FABP6 FAM110C FAM114A1 FAM169A FAM217B FAM3D FANCD2 FANCI FAP FARP1 FAS FASN FBLN1 FBLN5 FBN1 FBXL16 FBXO21 FBXO32 FBXO6 FCER1G FCGBP FCGR2A FCGR2B FCGR3B FCN3 FDFT1 FEN1 FERMT2 FERMT3 FFAR4 FGFBP1 FGFR1 FGFR2 FGFR3 FGFR4 FGGY FGL2 FH FHDC1 FHL1 FIBIN FIGNL1 FILIP1L FITM2 FJX1 FLNA FLRT2 FMNL2 FMO2 FMO5 FMOD FN1 FNDC1 FOS FOSL2 FOXA1 FOXA3 FOXF1 FOXF2 FOXM1 FOXO1 FOXP3 FOXQ1 FPR3 FREM2 FRMD3 FRMD4A FRMD5 FRMD6 FRY FRZB FSCN1 FSTL1 FUT3 FUT4 FXYD6 FYB1 FZD1 FZD5 FZD7 G3BP2 GABRP GADD45B GALNT6 GALNT7 GALNT8 GAS1 GAS2 GAS2L3 GAS7 GATAD1 GBP1 GBP2 GBP4 GBP5 GCG GCNT3 GDF15 GEM GFPT2 GGH GIMAP2 GIMAP4 GIMAP6 GIPC2 GJA1 GLS GLT8D2 GMDS GMNN GNA15 GNB4 GNB5 GNE GNG11 GNG4 GNLY GPA33 GPALPP1 GPC6 GPI GPNMB GPR143 GPR15LG GPR160 GPR68 GPRASP2 GPSM2 GPX3 GPX7 GPX8 GRAMD1A GREM1 GRK4 GRM8 GSDME GSN GSPT2 GTF2E2 GTSE1 GUCY1A1 GUCY1A2 GUCY1B1 GUCY2C GULP1 GXYLT2 GZMA GZMB H2AJ H2AX H2AZ1 H3-3B HAVCR2 HBS1L HCAR3 HCK HCLS1 HDGF HDGFL3 HELLS HENMT1 HEPACAM2 HEPH HERC6 HEYL HGD HHLA2 HIF1A HIP1 HIPK2 HJURP HLA-DMA HLA-DMB HLA-DPA1 HLA-DPB1 HLA-DRA HLA-F HMCN1 HMGA2 HMGB2 HMGCS1 HMGCS2 HMMR HNF4G HNRNPH1 HNRNPL HNRNPM HOOK1 HOPX HOXA10 HOXA11 HOXA13 HOXA3 HOXA5 HOXA7 HOXA9 HOXC6 HOXD1 HOXD3 HPGD HPSE HSD11B1 HSD11B2 HSD17B2 HSD17B6 HSF5 HSPA2 HSPA4L HSPA6 HSPB6 HSPB8 HTR2B HTRA1 HUNK HYAL1 HYCC1 ICAM1 ID1 ID4 IDI1 IDO1 IER5 IFI16 IFI30 IFI35 IFI44 IFI44L IFI6 IFIH1 IFIT1 IFIT2 IFIT3 IGF1 IGF1R IGF2BP3 IGFBP4 IGFBP5 IGFBP7 IGSF6 IHH IL10 IL10RA IL15 IL17D IL17RB IL17RD IL1R1 IL1R2 IL1RN IL36RN IL6 IL6ST IL7R INHBA INHBB INO80D INSIG2 IQGAP2 IQGAP3 IRAG1 IRF1 IRX2 IRX3 ISG15 ISG20 ISLR ISM1 ISX ITCH ITGA7 ITGAM ITGAV ITGB2 ITGBL1 ITIH3 ITIH5 ITLN1 ITM2A ITPRIP JADE3 JAK1 JAK2 JAM3 JCHAIN JUN JUNB KANK2 KANSL1L KCNE4 KCNK1 KCNMA1 KCTD1 KCTD12 KHDRBS3 KICS2 KIF11 KIF12 KIF15 KIF18A KIF20A KIF23 KIF26B KIF4A KIF9 KLF4 KLF5 KLF6 KLF9 KLHL13 KLHL32 KLHL5 KLK1 KLK10 KLK11 KLK12 KLK6 KMT5A KNL1 KPNA2 KRT20 KRT23 KRT7 KRT80 KRTCAP3 KYNU L1TD1 LAMA1 LAMA4 LAMP2 LAPTM5 LAT LATS2 LBH LCK LCN2 LCP1 LCP2 LDHB LDLRAD3 LEFTY1 LGALS1 LGALS2 LGR5 LHFPL6 LIFR LILRB3 LIMA1 LMCD1 LMNB1 LMNB2 LMO4 LMOD1 LONRF1 LOX LOXL1 LOXL2 LRATD1 LRIF1 LRIG3 LRRC15 LRRC19 LRRC2 LRRC31 LRRC8C LSM4 LSM5 LSP1 LTBP1 LTBP2 LUM LXN LY6E LY6G6D LY75 LY96 LYAR LYSMD2 LYST LYZ MAB21L2 MACC1 MACIR MAD2L1 MAF MAFB MAGEH1 MALL MAN1C1 MAOA MAP1B MAP2 MAP3K20 MAP3K6 MAP3K8 MAP7D2 MAPRE1 MAPRE2 MARCHF5 MARVELD3 MATN2 MB MBD1 MCM10 MCM2 MCM3 MCM3AP MCM4 MCM7 MCUB MDFIC MDM4 MED14 MEDAG MEIS1 MEIS2 MELK MELTF MEP1A MERTK METTL9 MFAP2 MFAP3L MFAP4 MFAP5 MGP MIA3 MICB MIS18A MITF MIX23 MKI67 MLPH MMP1 MMP11 MMP12 MMP14 MMP2 MMP28 MMP3 MN1 MND1 MNDA MOCOS MOCS3 MOGAT3 MORC4 MOXD1 MPEG1 MPP3 MR1 MRAP2 MRGPRF MRPS26 MS4A12 MS4A4A MS4A6A MS4A7 MSH6 MSN MSR1 MSRB3 MSX2 MT1E MT1F MT1G MT1H MT1M MT1X MT2A MTA2 MTCH2 MTCL1 MTHFD2L MTUS1 MUC1 MUC12 MUC13 MUC2 MUC20 MUC4 MUC5AC MUC5B MX1 MX2 MXD1 MXRA5 MYB MYBL2 MYC MYEF2 MYH10 MYH11 MYL9 MYLK MYO10 MYO5A MYOF MYRF MYRIP NAA15 NAP1L1 NAP1L3 NAPB NAT2 NCAPD2 NCAPG NCAPG2 NCAPH NCF2 NCOA1 NDC1 NDN NDUFAB1 NEBL NEDD4L NEK2 NEK3 NEK4 NELFCD NEMP1 NEU1 NEXN NFIB NFIC NFKBIA NFKBIZ NFS1 NGEF NIBAN1 NID1 NID2 NKG7 NKX2-3 NLRC3 NLRC5 NME7 NNMT NOL4L NOS2 NOSTRIN NOTCH3 NOX1 NOX4 NPDC1 NPL NPNT NPR3 NR1D2 NR1I2 NR3C1 NR3C2 NR4A1 NR5A2 NREP NRP1 NRP2 NRXN3 NT5DC1 NT5E NTM NUAK1 NUDT15 NUF2 NUFIP1 NUP205 NUP50 NUSAP1 NUTF2 NXN NXPE1 NXPE4 NXT1 OAS2 OAS3 ODC1 OIP5 OLFM4 OLFML2A OLFML2B OLR1 OSBP2 OSER1 OSR2 OTULINL OXCT1 OXGR1 P2RY14 PAH PAK6 PALLD PAM PAPPA PAQR5 PARD6B PARM1 PARP14 PARP9 PARPBP PARVA PBK PBLD PBX1 PCCA PCDH18 PCDH7 PCK1 PCLAF PCMTD1 PCMTD2 PCNA PCOLCE PCSK1 PCSK7 PCSK9 PDE1A PDE4B PDE4D PDE5A PDE9A PDGFA PDGFC PDGFRA PDGFRB PDGFRL PDK3 PDK4 PDLIM2 PDLIM3 PDSS1 PDZK1IP1 PDZRN3 PEG3 PFDN4 PFKFB2 PFKFB3 PGCKA1 PGGT1B PGK1 PGM1 PHACTR3 PHLDA1 PHLDB2 PHYH PI15 PID1 PIGR PIGU PIK3AP1 PIMREG PIP5K1B PITPNC1 PITX2 PIWIL1 PKIB PKP2 PLA1A PLA2G12B PLA2G2A PLA2G4A PLA2G7 PLAAT4 PLAC8 PLAGL1 PLAGL2 PLAT PLAU PLAUR PLCB1 PLCB4 PLCG2 PLCL2 PLEKHB1 PLEKHO1 PLK2 PLLP PLN PLP1 PLPP4 PLS3 PLXDC2 PLXNC1 PM20D2 PMAIP1 PMEPA1 PMP22 PNLIPRP2 PNMA2 PNPLA4 POFUT1 POLE2 POLQ POLR3G POSTN POU2AF1 POU2AF3 PPP1CB PPP1R14C PPP1R14D PPP1R3C PPP1R3D PPP2R2C PPP3R1 PPP4R1 PPP6R2 PRAP1 PRC1 PRDM1 PRDX5 PRELID3B PRELP PREP PRF1 PRICKLE1 PRKACB PRKAR2B PRKCI PRKD1 PRLR PROSER1 PROX1 PRPF39 PRR11 PRR15 PRR15L PRRX1 PRSS23 PRSS8 PRUNE2 PSAT1 PSIP1 PSMA7 PSMB10 PSMB9 PSRC1 PTAFR PTCH1 PTGER2 PTGER4 PTGIS PTGS2 PTHLH PTN PTPN11 PTPRA PTPRC PTPRD PTPRO PTTG1 PUDP PURA PWP2 PYY QKI QPCT QPRT QSOX1 RAB22A RAB26 RAB27B RAB31 RAB32 RAB5IF RABAC1 RAC2 RACGAP1 RAD18 RAD21 RAD51AP1 RAD52 RAI14 RAMP1 RAP1GDS1 RAP2A RARRES1 RARRES2 RASAL1 RASD1 RASEF RASL11A RASSF4 RASSF6 RASSF8 RAVER2 RBBP8 RBM14 RBM39 RBM6 RBM8A RBMS1 RBMS3 RBP1 RBP2 RBPMS RCAN1 RCAN2 RCC1 RDX REEP1 REG1A REG1B REG3A REG4 RETNLB RETREG1 RFC4 RFLNB RGMA RGS1 RGS16 RGS2 RGS4 RGS5 RHBDL2 RHOF RHOJ RHOU RIGI RIIAD1 RIMS3 RLN2 RNASE4 RNASEH2A RNF114 RNF125 RNF144B RNF157 RNF183 RNF186 RNF19B RNF43 RNLS ROBO2 RORA RORC RPA4 RPL22L1 RPS10 RPS6KA2 RPS6KA3 RRM1 RRM2 RSAD2 RSBN1L RTP4 RUBCNL RUNX1 RUNX1T1 RUNX2 RWDD2B S100A13 S100A16 S100A4 S100A8 S1PR3 SACK1F SAMD12 SAMD4B SAMD9 SAMD9L SAMSN1 SAPCD2 SAR1A SASH3 SATB2 SBNO1 SBSPON SCARA5 SCG5 SCGB2A1 SCIN SCML1 SCN2B SCNN1A SCRN1 SDC2 SDR16C5 SDS SEC22B SEC24D SECTM1 SELENBP1 SELENOP SEMA3A SEMA3C SEMA5A SEMA6A SEMA6D SEMG1 SEPTIN6 SERINC3 SERPINA1 SERPINB5 SERPINE1 SERPINE2 SERPINF1 SERPING1 SERTAD4 SESN1 SESTD1 SET SETBP1 SFRP1 SFRP2 SFRP4 SFXN1 SGCB SGCE SGK1 SGK2 SGMS2 SGPL1 SGPP2 SH2B3 SH3BGRL SHISA2 SHROOM2 SI SIDT2 SIK1 SIRPA SKA1 SKA2 SKP2 SLAIN1 SLAIN2 SLAMF7 SLAMF8 SLC11A1 SLC13A3 SLC16A9 SLC18A1 SLC18A2 SLC19A3 SLC1A1 SLC1A2 SLC1A3 SLC1A7 SLC22A3 SLC25A27 SLC25A37 SLC26A2 SLC26A3 SLC27A2 SLC28A3 SLC2A3 SLC35G1 SLC38A4 SLC39A8 SLC3A1 SLC43A3 SLC44A4 SLC4A4 SLC5A3 SLC5A6 SLC60A1 SLC7A11 SLC7A8 SLC9A7 SLCO2B1 SLCO3A1 SLFN11 SLIT2 SLIT3 SLITRK6 SMAD9 SMARCA1 SMC1A SMC2 SMC4 SNAI2 SNRPB SOAT1 SOBP SOCS3 SOD2 SORBS1 SORBS2 SOWAHA SOX4 SOX8 SP100 SP110 SPAG1 SPAG5 SPARC SPARCL1 SPATA18 SPATA2 SPC25 SPDEF SPHK1 SPIN3 SPIN4 SPINK1 SPINK4 SPINK5 SPOCK1 SPON1 SPP1 SPSB1 SRGAP2C SRGN SRI SRPX SRPX2 SRSF2 SRSF6 SS18L1 SSBP2 SSPN SSR3 SSTR1 SSX2IP ST3GAL3 ST3GAL4 ST6GAL1 ST6GALNAC1 STAT1 STAT2 STAT3 STC1 STIL STING1 STMN3 STON1 STOX1 STRN3 STS STT3A STX19 STYK1 SULF1 SYK SYMPK SYNC SYNM SYNPO SYNPO2 TACC1 TACSTD2 TAF4 TAGAP TAGLN TAP1 TAP2 TBC1D9 TBX3 TC2N TCEA3 TCEAL7 TCF3 TCF4 TCFL5 TCIM TCN1 TEAD2 TENT5A TENT5C TFAP2A TFDP1 TFF1 TFF2 TFF3 TGFB1I1 TGFB3 TGIF2-RAB5IF TGM2 THBS1 THBS2 THBS4 THY1 TIAM1 TIFA TIMP1 TIMP2 TIMP3 TINAG TIPIN TK1 TLCD4 TLN1 TLR8 TM4SF4 TM9SF4 TMC5 TMC8 TMEM106B TMEM119 TMEM144 TMEM150C TMEM176A TMEM182 TMEM237 TMEM37 TMEM45A TMEM47 TMEM63A TMPRSS2 TMPRSS3 TMT1A TMTC1 TNC TNFAIP3 TNFAIP6 TNFAIP8 TNFRSF11A TNFRSF17 TNFRSF19 TNFSF13B TNFSF9 TNMD TNNC2 TNNT1 TNRC18 TNRC6B TNS1 TNS3 TOB1 TOM1L1 TOP1MT TOP2A TOX TOX3 TP53 TP53RK TPBG TPK1 TPM1 TPM2 TPSAB1 TPSB2 TPX2 TRAM1L1 TREM1 TRIB2 TRIM13 TRIM22 TRIM34 TRIM59 TRIM7 TRIP13 TRNP1 TRPA1 TRPM4 TRPM6 TSC22D3 TSHZ3 TSPAN1 TSPAN12 TSPAN13 TSPAN2 TSPAN6 TSPAN7 TTC38 TTI1 TTK TUBA1B TUBB2A TUBB6 TUG1 TWIST1 TWSG1 TXLNG TXNDC9 TXNIP TYMS TYROBP UACA UBA7 UBE2C UBE2E2 UBE2I UBE2L6 UBE2QL1 UGT2A3 UGT2B15 UGT2B17 UGT8 UHRF1 ULBP2 UNG UQCRC2 USP18 USP28 UTRN VANGL2 VAV2 VAV3 VCAM1 VCAN VDAC2 VEGFA VGLL3 VIL1 VIM VIP VMP1 VNN1 VPS37A VSIG2 WARS1 WASF3 WDR4 WFDC1 WFDC2 WIF1 WNT11 WNT5A WWTR1 XAF1 XDH YAE1 YTHDF1 YWHAH ZBTB10 ZBTB20 ZBTB4 ZBTB7C ZC3HAV1 ZCCHC24 ZEB1 ZEB2 ZFP36 ZFP36L2 ZFPM2 ZFTA ZG16 ZG16B ZIC2 ZMYND8 ZNF141 ZNF148 ZNF165 ZNF232 ZNF273 ZNF367 ZNF395 ZNF449 ZNF493 ZNF514 ZNF518B ZNF521 ZNF529 ZNF532 ZNF573 ZNF626 ZNF652 ZNF678 ZNF680 ZNF704 ZNF714 ZNF827 ZNF85 ZNF92 ZNF93 ZNRF3 ZSWIM1 ZWILCH ZWINT
Column: srep37169-s3.xls-gene_scores-Supplementary_Table_2_Inclusion_of_each_gene_in_each_of_the_classifiers
Caption: Supplementary Table 2

Genes (5): C2 C3 C4A C5 C6
Column: srep37169-s5.xls-Munka1-Unnamed_16
Caption: Supplementary Table 4

Paper: PMC5111107
